Paper: PMC12808782
Source: Rummagene, which extracts columns of genes from supplementary tables. Genes are given as human symbols even where the study used another organism, and not in the table's order.

Column: 41467_2025_67257_MOESM1_ESM.pdf-0-Gene_Name
Genes (5): CCND1, CDK2, CDK4, CDK6, CDKN1B
